Paper: PMC2923618
Gene lists read by software from the paper's tables and supplementary files (Rummagene). Names were converted to human gene symbols, whatever the organism studied; row order is not kept.

Column: pone.0012262.s001.xls-PKP1_JUDXDSP_and_CLDN1XAQP3-Unnamed_4
Caption: Prostate Cancer – Lapointe et al.'s dataset (**File S1**)  Haqq Data Set Supporting File(3.92 MB XLS)  Click here for additional data file
Genes (5): AQP3, CLDN1, DSP, JUP, PKP1

Column: pone.0012262.s002.xls-Results-correlation-Unnamed_5
Caption: Melanoma – Haqq et al.'s dataset (**File S2**)  Lapointe Data Supporting file(1.51 MB XLS)  Click here for additional data file
Genes (10): AQP1, AQP3, AQP6, BRCA2, CCL2, CDKN2D, FOS, FOXM1, KLK3, SOX9

Column: pone.0012262.s003.xls-Results-correlation-Unnamed_13
Caption: Prostate Cancer - True et al.'s dataset (**File S3**)  True Data Supporting File(7.23 MB XLS)  Click here for additional data file
Genes (1780): AAAS, AADAT, AAMP, AARS1, ABAT, ABHD2, ABL2, ABRACL, ACACA, ACADSB, ACADVL, ACD, ACLY, ACO1, ACOT8, ACOX1, ACP1, ACP3, ACTA2, ACTB, ACTG1, ACTN1, ACTR10, ACTR1A, ACTR2, ACTR3, ACY1, ADAM15, ADAMTS1, ADH5, ADNP, ADORA1, ADRB2, AFDN, AFG3L2, AGAP1, AGPAT1, AGR2, AHCY, AHNAK2, AHR, AIRIM, AKAP10, AKAP9, AKR1C3, ALB, ALCAM, ALDH3B2, ALDOA, ALDOC, ALOX5AP, AMD1, AMTN, AMZ2, ANAPC11, ANAPC13, ANAPC16, ANGPT1, ANKH, ANKRD16, ANKS3, ANOS1, ANXA1, ANXA7, AP1M2, AP2B1, AP3M1, AP3S1, APEH, APOE, APRT, AR, ARF1, ARF3, ARF6, ARFGAP2, ARFRP1, ARG2, ARGLU1, ARHGAP29, ARHGAP4, ARHGAP45, ARHGAP5, ARHGDIA, ARHGEF5, ARHGEF7, ARL1, ARL2, ARL3, ARL4C, ARL5B, ARMCX6, ARPC1A, ARPC1B, ARPC2, ARPC3, ARSL, ASB8, ASPHD1, ATAD2, ATF1, ATF4, ATF5, ATG10, ATG3, ATMIN, ATP1B1, ATP5F1A, ATP5F1B, ATP5F1C, ATP5F1E, ATP5IF1, ATP5ME, ATP5MG, ATP5PF, ATP6AP1, ATP6AP2, ATP6V0A1, ATP6V0B, ATP6V0D1, ATP6V1A, ATP6V1D, ATP6V1E1, ATP8B1, ATRAID, ATXN10, AUP1, B2M, B3GAT3, B4GALT3, BABAM1, BACE1, BAD, BAG1, BAG6, BAK1, BANF1, BAX, BAZ2A, BBC3, BCAP31, BCAT1, BCCIP, BCHE, BCKDK, BCL6, BCLAF1, BEX3, BGLAP, BGN, BIRC2, BIRC5, BIVM, BLOC1S6, BLTP1, BLTP3B, BLZF1, BMERB1, BMP2, BNIP3, BOLA1, BRCC3, BRD2, BRD3, BRF1, BRMS1, BSG, BST2, BTG2, BUB3, BZW1, BZW2, C11orf58, C11orf71, C18orf32, C19orf53, C1QC, C3orf38, C4A, C6orf136, C6orf62, C7, C9orf72, CA1, CA4, CA9, CALD1, CALM2, CALR, CANX, CAPN5, CAPNS1, CAPZA2, CAPZB, CARHSP1, CARM1, CASK, CASP1, CASP10, CASP3, CASP4, CASP6, CASP8, CASP9, CBL, CBS, CBX1, CC2D1A, CCAR1, CCDC32, CCDC57, CCL1, CCL2, CCL3L1, CCL4L1, CCN2, CCN5, CCN6, CCNC, CCND1, CCNE2, CCNG2, CCPG1, CCR1, CCR5, CCS, CCT3, CCT4, CCT6A, CCT7, CD151, CD164, CD19, CD24, CD302, CD40, CD44, CD47, CD59, CD63, CD70, CD82, CD9, CD99L2, CDC20, CDC37, CDCA7L, CDH5, CDK11A, CDK12, CDK19, CDK2, CDK2AP1, CDK2AP2, CDK4, CDK5RAP3, CDK6, CDK7, CDKN1B, CDKN1C, CDKN2AIP, CEBPZ, CELF1, CENPC, CENPN, CEP20, CEPT1, CFAP410, CFB, CFL1, CGGBP1, CHCHD2, CHD4, CHEK2, CHGA, CHGB, CHMP1B, CHMP2A, CHMP5, CHPF, CHPT1, CHTF8, CHUK, CHURC1, CIB1, CIC, CIDEA, CIPC, CIRBP, CIZ1, CKB, CKS1B, CLCN3, CLDN4, CLIP1, CLK1, CLK2, CLNS1A, CLPP, CLTB, CMPK1, CNEP1R1, CNIH1, CNOT6L, CNPY2, CNTF, CNTNAP2, COL16A1, COL18A1, COL2A1, COL9A2, COMMD10, COMMD4, COMMD6, COPE, COPS3, COPS6, COPS8, COPZ1, COQ6, COX4I1, COX6A1, COX6B1, COX6C, COX7A2, COX7A2L, COX7B, COX7C, COX8A, CPNE1, CPNE3, CREB3L4, CREBBP, CREBL2, CRHBP, CRLS1, CRYAB, CS, CSDE1, CSF1R, CSNK1A1, CSNK2A1, CSRP1, CSRP3, CSTB, CTBP1, CTDSP1, CTNNB1, CTSD, CTSH, CTTN, CTXN1, CWC15, CXCL12, CXCL8, CXCL9, CXCR4, CXCR5, CYB561, CYB5B, CYB5R3, CYTH2, CZIB, DAB2, DAD1, DAG1, DAP, DAPK1, DAPK2, DAPP1, DARS1, DAZAP1, DAZAP2, DBI, DBNL, DBP, DBR1, DCAF11, DCAF8, DCN, DCTN3, DCUN1D5, DCXR, DDB1, DDC, DDHD2, DDI2, DDIT3, DDIT4, DDR2, DDX23, DDX47, DDX5, DDX50, DEGS2, DELE1, DERL1, DES, DFFB, DGKQ, DHFR2, DHPS, DHRS9, DHX32, DLG1, DMWD, DNAJA1, DNAJB1, DNAJB11, DNAJC14, DNAJC19, DNAJC8, DNASE2, DPAGT1, DPH2, DPM1, DPP4, DPP8, DPY30, DRG1, DSG2, DSTN, DTD2, DTWD1, DTYMK, DUSP16, DYNLL1, DYNLRB1, EBP, ECE1, ECH1, ECI2, EDF1, EDNRB, EEA1, EED, EEF1A1, EEF1AKMT2, EEF1B2, EEF2, EFHC1, EFNA1, EGLN2, EHF, EHMT2, EID1, EIF1, EIF1AX, EIF2B5, EIF2S2, EIF2S3, EIF3E, EIF3G, EIF3I, EIF3L, EIF3M, EIF4A1, EIF4A2, EIF4B, EIF4E, EIF4EBP1, EIF4G1, EIF4G2, EIF4H, ELAC2, ELF3, ELMO2, ELMOD3, ELOB, ELOC, EMC3, EN1, ENKD1, ENPP5, EOLA2, EPC1, EPHX2, EPM2AIP1, EPN2, EPO, EPRS1, EPS15, ERAL1, ERCC2, ERG28, ERGIC1, ERGIC3, ERH, ERMP1, ERP29, ERP44, ETS1, EVPL, EWSR1, EXOC5, EXOSC9, EXT1, EZR, F11R, F8A1, FADS2, FAM120AOS, FAM13A, FAM20B, FAM222B, FAM32A, FAM43A, FAM50A, FAM91A1, FARSA, FASTKD2, FBF1, FBL, FBLN5, FBXL17, FBXL5, FBXO11, FBXO21, FBXO7, FBXO8, FBXO9, FBXW11, FBXW5, FCHSD2, FDPS, FGF20, FGF7, FGF9, FGFR2, FGR, FHL1, FKBP11, FKBP1A, FKBP4, FKBP5, FKBP8, FLOT2, FNTA, FOSL2, FOXRED1, FSAF1, FTH1, FUNDC2, FUS, FXYD6, FYRD1, FYTTD1, G3BP2, G6PC3, G6PD, GABARAP, GABARAPL2, GADD45B, GALK2, GALNT7, GALT, GAMT, GAP43, GAPDH, GAS6, GATA3, GATAD1, GBA1, GBA2, GDF15, GDI1, GDI2, GET3, GFUS, GHITM, GLG1, GLO1, GLYR1, GMPS, GNAI2, GNAS, GNB4, GNE, GNG10, GNG12, GNL3, GOLGA7, GOLGA8A, GOLIM4, GOLM1, GOLM2, GOLT1A, GOSR1, GOT1, GPATCH2L, GPBP1, GPC6, GPI, GPLD1, GPR108, GPR137, GPSM1, GPSM2, GPX1, GPX4, GRB10, GRHPR, GRIPAP1, GRTP1, GSK3B, GSS, GSTA4, GSTK1, GSTM2, GSTP1, GSTT1, GSTT2, GSTZ1, GTF3C5, GUCY1A1, GULP1, H1-2, H2AC18, H2AC6, H2AZ1, H2AZ2, H2BC21, H3-3A, H4C15, HACD2, HAUS1, HAX1, HBA2, HBE1, HBEGF, HDAC8, HDGF, HERPUD1, HEXIM2, HGSNAT, HIGD1A, HILPDA, HINT3, HK2, HLA-A, HLA-B, HLA-C, HLA-DMA, HLA-DMB, HLA-DRA, HMG20B, HMGB2, HMGCS2, HMGN2, HMGN5, HMOX2, HNRNPA0, HNRNPA1, HNRNPA2B1, HNRNPA3, HNRNPC, HNRNPD, HNRNPF, HNRNPH1, HNRNPK, HNRNPLL, HNRNPR, HNRNPU, HNRNPUL1, HOXA10, HOXB3, HOXB5, HOXD11, HRAS, HSBP1, HSD11B2, HSD17B4, HSD17B6, HSD17B7, HSP90AB1, HSP90B1, HSPA4, HSPA5, HSPA8, HSPA9, HSPD1, HSPE1, HYOU1, IARS1, ID1, ID3, IDH3B, IDI1, IER2, IER3, IFI27, IFIT1, IFITM1, IFITM3, IFNAR1, IFNGR2, IFT140, IGF1, IGF1R, IGFBP5, IGFBP6, IGFBP7, IGL, IGSF8, IK, IKBKG, IL10RA, IL12RB1, IL1B, IL1R1, IL23A, IL2RB, IL2RG, ILF2, IMP3, IMPDH1, IMPDH2, ING3, ING4, INHA, INSL4, INSR, INTS10, INTS14, IPO7, IRF1, IRF3, IRF7, IRF8, IRX3, ITGAV, ITGB1, ITGB2, ITGB3BP, ITGB4, ITGB5, ITIH2, ITM2A, ITM2B, ITM2C, ITPRID2, JAK2, JCHAIN, JDP2, JPT1, JUNB, JUND, KAT2A, KAT5, KAT8, KCTD20, KDELR1, KDELR2, KHDRBS1, KHSRP, KIAA0319L, KIAA2013, KIF1C, KIT, KLC1, KLHL5, KLK2, KLK3, KLRG2, KPNA4, KPNB1, KRABD2, KRT13, KRT18, KRT7, LAMB2, LAMC1, LAMP2, LAMTOR1, LAMTOR5, LAP3, LAPTM4A, LAPTM4B, LARS1, LASP1, LCOR, LDHA, LDHB, LDLR, LEPR, LETM1, LGALS3BP, LGALS8, LHX2, LIG3, LIMCH1, LMAN1, LMBR1L, LMBRD1, LMNA, LMO7, LPP, LRP1, LRPAP1, LRRC46, LRRC59, LSM1, LSM3, LSM4, LSM7, LTA, LTAP1, LTB, LTBR, LUC7L3, LUM, LY6E, LYPLA1, M6PR, MACROH2A1, MAEA, MAF, MAFK, MAGED1, MAGED2, MAK16, MAMDC2, MAN2A1, MAP1B, MAP2K5, MAP3K8, MAP7D1, MAPK8, MAPKAPK2, MAPKAPK3, MARCHF5, MARCKS, MARCKSL1, MAST2, MAST4, MATR3, MAZ, MBD1, MBD3, MBOAT2, MBOAT7, MBP, MCAM, MCM3, MCM4, MCM5, MCM7, MDH1, MEA1, MECP2, MED13, MED24, MED28, MED30, MED8, MEIS1, MEST, METAP2, METTL17, MFN2, MGP, MGST1, MIB1, MICU1, MID1IP1, MIER1, MIF, MIMS2, MIS12, MLF2, MLPH, MME, MMP25, MMP3, MMP7, MMUT, MORF4L2, MORN4, MOSPD3, MPC2, MPG, MPV17, MPV17L2, MPZL1, MRE11, MRFAP1L1, MRPL10, MRPL14, MRPL15, MRPL18, MRPL19, MRPL2, MRPL3, MRPL37, MRPL39, MRPL49, MRPS10, MRPS16, MRPS17, MRRF, MS4A6A, MSH2, MSMB, MSMO1, MSX1, MT2A, MTA3, MTCH1, MTCH2, MTDH, MTFR1, MTG1, MTHFD1, MTHFD2, MTMR4, MTRFR, MUC1, MVB12B, MYADM, MYC, MYD88, MYH3, MYL6, MYLK, MYO18A, MYO1D, MYO6, MZT2B, NAAA, NACA, NACC1, NALF1, NAMPT, NANP, NAP1L4, NAPEPLD, NARF, NARS1, NBEA, NBL1, NBR1, NCAM2, NCBP1, NCKAP1, NCOA3, NDFIP2, NDRG1, NDRG3, NDRG4, NDST1, NDUFA10, NDUFA9, NDUFB11, NDUFB3, NDUFB5, NDUFB8, NDUFS2, NDUFS8, NDUFV2, NECTIN2, NEDD1, NEIL1, NEK9, NES, NET1, NFAT5, NFKB2, NFKBIA, NFKBIE, NGDN, NGEF, NHERF2, NHP2, NIT2, NKG7, NKTR, NKX3-1, NLGN3, NME1, NOC2L, NOL10, NOLC1, NONO, NOP16, NPDC1, NPM1, NQO1, NR1D1, NREP, NRN1, NSA2, NSD1, NSMAF, NSMCE1, NSUN2, NT5C3B, NT5DC1, NTAQ1, NUCB1, NUCKS1, NUCLEOLIN, NUDT15, NUDT4, NUDT4B, NUP133, NUPR1, OAZ1, OAZ2, ODC1, OGDH, OGN, ORAI2, ORC3, ORC4, OSBPL1A, OSBPL5, OSGIN2, OTUB1, OXCT1, P4HA1, P4HB, PA2G4, PAAF1, PABIR1, PABPC1, PABPC4, PACSIN2, PAGE4, PAICS, PAK2, PAK4, PALS1, PANK3, PARP8, PAXX, PBLD, PBX1, PBX2, PBXIP1, PCBD2, PCCB, PCDHGC3, PCGF5, PCNA, PCOLCE, PCSK7, PDCD5, PDCD6IP, PDE6D, PDHA1, PDIA3, PDK2, PDP1, PDXK, PDXP, PEA15, PEBP1, PEF1, PEX2, PEX3, PEX7, PFDN5, PFKL, PFN1, PFN2, PGAM1, PGD, PGF, PGK1, PGRMC1, PGRMC2, PHB2, PHC2, PHF2, PHPT1, PHYKPL, PIAS1, PIERCE2, PIGP, PIGT, PIH1D1, PIK3C3, PIK3CA, PIK3R1, PILRB, PIM1, PIN4, PISD, PITRM1, PKM, PLA2G2A, PLA2G5, PLA2G6, PLAA, PLD3, PLGRKT, PLOD1, PLOD2, PMEPA1, PMF1, PMP22, PNISR, PNRC2, POGZ, POLD4, POLR1C, POLR1F, POLR2L, POLR3C, POMGNT1, POMGNT2, POMP, PPAN, PPIA, PPIB, PPM1G, PPP1CA, PPP1R12A, PPP2R2A, PPP2R5D, PPP4C, PPT1, PQBP1, PRAC1, PRAME, PRDX1, PRDX2, PRDX3, PRDX5, PRDX6, PRELID3B, PRKAR1A, PRKAR1B, PRKAR2A, PRKDC, PRKRA, PRMT1, PRMT5, PRPF6, PRPF8, PRPS1, PRRC2B, PSAP, PSAT1, PSCA, PSMA2, PSMA3, PSMA5, PSMA7, PSMB10, PSMB2, PSMB4, PSMB7, PSMC2, PSMC3, PSMC5, PSMC6, PSMD11, PSMD13, PSMD14, PSMD3, PSMD4, PSME1, PSME2, PSMF1, PTBP1, PTGER4, PTGR1, PTK7, PTMA, PTOV1, PTPN11, PTPRF, PTS, PUF60, PURA, PYCARD, PYCR1, PYCR2, QDPR, QSER1, QTRT1, RAB10, RAB17, RAB1A, RAB1B, RAB25, RAB27B, RAB2A, RAB3B, RAB3IP, RAB5A, RAC1, RACK1, RAD23A, RAD23B, RAD50, RAD51C, RALB, RALBP1, RALGPS1, RAN, RANBP3, RB1, RBBP7, RBL1, RBM14, RBM3, RBM39, RBM4, RBM8A, RCC1, RCN2, RDH11, RECK, RECQL, REEP5, REL, RELA, RER1, RFC4, RHBDD2, RHOA, RHOB, RHOBTB3, RHOC, RHOH, RHOQ, RIDA, RINT1, RIOK3, RLN1, RNASEH1, RNASEL, RNF14, RNF146, RNF167, RNF185, RNF187, RNF2, RNF6, RNH1, RNPEP, RNPS1, ROBO1, ROCK2, RPAP3, RPL10, RPL10A, RPL11, RPL12, RPL13, RPL13A, RPL14, RPL15, RPL17, RPL18, RPL18A, RPL19, RPL21, RPL22L1, RPL23, RPL23A, RPL24, RPL26, RPL27, RPL28, RPL29, RPL3, RPL31, RPL32, RPL34, RPL35, RPL35A, RPL36, RPL36AL, RPL37, RPL37A, RPL38, RPL4, RPL41, RPL5, RPL6, RPL7, RPL7A, RPL8, RPL9, RPLP0, RPLP1, RPLP2, RPN1, RPN2, RPS12, RPS13, RPS14, RPS15, RPS15A, RPS16, RPS17, RPS18, RPS2, RPS20, RPS21, RPS23, RPS24, RPS25, RPS26, RPS27A, RPS29, RPS3, RPS3A, RPS4X, RPS4Y1, RPS5, RPS6, RPS6KB2, RPS8, RPS9, RPSA, RRAD, RRM1, RSL24D1, RSPO1, RTCB, RTF2, RTN1, RTN3, RTN4, S100A1, S100A8, SAC3D1, SAP18, SAR1A, SAT2, SCAF1, SCAMP2, SCARB1, SCARB2, SCD, SCG2, SCO1, SCOC, SCP2, SCRN3, SDHD, SDR42E1, SEC11C, SEC13, SEC14L1, SEC24B, SELENBP1, SELENOF, SELENOW, SEPHS1, SEPHS2, SEPTIN6, SERBP1, SERF1B, SERF2, SERINC3, SERP1, SERPINA1, SERPINF1, SETD5, SF1, SF3B2, SFPQ, SFRP1, SFXN1, SGTA, SH3BGR, SH3BGRL, SH3BP2, SH3BP5, SH3GL3, SH3PXD2A, SHMT2, SIRT5, SKA2, SKI, SKP1, SLA, SLAMF8, SLC12A2, SLC13A4, SLC16A3, SLC16A9, SLC17A5, SLC25A11, SLC25A3, SLC25A34, SLC25A4, SLC25A40, SLC25A6, SLC26A2, SLC27A2, SLC2A3, SLC35C1, SLC35E1, SLC37A4, SLC38A11, SLC38A2, SLC39A10, SLC43A1, SLC49A3, SLC50A1, SLC71A2, SLC7A11, SLITRK3, SLK, SMAD9, SMARCA1, SMARCA2, SMARCB1, SMARCC1, SMC5, SMIM14, SMIM29, SMN2, SMU1, SMUG1, SNAP47, SNAPC3, SND1, SNRNP200, SNRNP27, SNRPB, SNRPC, SNRPD1, SNRPE, SNRPN, SNU13, SNW1, SNX11, SNX12, SNX3, SNX4, SOCS3, SOD1, SOD2, SORBS2, SOX9, SP3, SPAG7, SPARC, SPATA2, SPCS1, SPCS2, SPDEF, SPG21, SPINT1, SPP1, SPTBN5, SQOR, SQSTM1, SRD5A2, SREBF2, SRF, SRGN, SRP19, SRP9, SRPRB, SRSF8, SS18, SSB, SSBP1, SSBP4, SSR1, SSR2, ST14, ST3GAL1, STAG1, STARD7, STAT1, STAT3, STAT5A, STAT6, STEAP1, STK11IP, STK3, STK35, STK38, STK39, STK4, STK40, STMN1, STOM, STOML2, STRAP, STUB1, STX10, STX12, STXBP4, SUB1, SUCLG1, SUGP2, SULT1A1, SUMO1, SUMO2, SUPT6H, SURF2, SURF4, SYF2, SYNGR2, SYNPO2, SZRD1, TACSTD2, TADA3, TAF15, TAF7, TAGLN, TALDO1, TARP, TARS1, TASOR2, TAX1BP3, TBC1D13, TBCB, TBCC, TBCE, TBL1XR1, TBP, TBX3, TBX6, TCEAL1, TCERG1, TCF25, TCF3, TCF7L2, TCTN1, TEAD3, TEDC2, TERF2IP, TFAM, TFAP2C, TFAP4, TFDP1, TFDP2, TFF1, TFF3, TFG, TGFB3, TGFBR1, TGFBR3, TGS1, THAP6, THBD, THBS2, THBS4, THSD7A, TICAM2, TIMM10, TIMM10B, TIMM13, TIMM17A, TIMM21, TIMM23B, TIMM50, TIMMDC1, TIMP1, TIMP2, TIMP4, TKT, TLCD4, TLE1, TLE5, TLK2, TLR4, TLR9, TMBIM4, TMED10, TMED2, TMED9, TMEM101, TMEM109, TMEM11, TMEM123, TMEM141, TMEM144, TMEM147, TMEM14B, TMEM161A, TMEM175, TMEM192, TMEM205, TMEM208, TMEM230, TMEM245, TMEM248, TMEM259, TMEM38B, TMEM50A, TMEM59, TMEM65, TMEM69, TMEM9B, TMSB10, TMSB4X, TMX1, TNFRSF11A, TNFRSF1A, TNFRSF4, TNIP1, TNNC1, TNPO1, TNRC6C, TOB1, TOMM20, TOMM40, TOP1, TOP2A, TOP6BL, TOR1A, TOX4, TP53, TPD52L2, TPI1, TPM1, TPM2, TPM3, TPR, TPRKB, TPT1, TRA2A, TRABD, TRAF2, TRAK2, TRAPPC1, TRERF1, TRIB3, TRIM13, TRIM22, TRIM27, TRIM28, TRIR, TRMT112, TRMT6, TRMU, TSC22D1, TSC22D3, TSEN34, TSG101, TSHZ2, TSN, TSPAN3, TSPAN7, TSPO, TTC1, TTC39A, TTC4, TTC9C, TUBA1A, TUBA1B, TUBA1C, TUBA4A, TUBB, TUBB2B, TUBB4B, TUBGCP2, TUSC3, TWSG1, TXN, TXNDC12, TXNDC9, TXNIP, TYK2, U2SURP, UAP1, UBA1, UBA2, UBA5, UBA52, UBB, UBE2A, UBE2D3, UBE2E1, UBE2G1, UBE2H, UBE2K, UBE2L3, UBE2L6, UBE2N, UBE2R2, UBE2T, UBE2V1, UBE3A, UBQLN2, UBXN2A, UCP2, UEVLD, UGGT1, UQCR11, UQCRB, UQCRC1, UQCRC2, UQCRH, UQCRQ, USP1, USP21, USP22, USP3, USP33, USP38, USP54, USP7, UVRAG, VANGL1, VAPA, VBP1, VCF2, VCL, VDAC2, VEGFA, VEGFB, VIM, VMA22, VMP1, VPS28, VPS29, VPS35, VPS39, VTA1, VTN, WARS1, WASF3, WASHC2C, WBP11, WBP1L, WBP4, WDFY3, WDR33, WDR41, WDR46, WDR48, WDR77, WDR82, WIPF2, WIPI1, WIPI2, WRNIP1, WSB2, XBP1, XRCC6, XRN2, YAF2, YBX1, YIPF6, YPEL5, YTHDC1, YTHDF2, YWHAB, YWHAE, YWHAG, YWHAH, YWHAQ, YWHAZ, YY1, ZBTB8A, ZC3H15, ZC3H7B, ZDHHC2, ZDHHC5, ZFAND1, ZFAND5, ZFYVE19, ZGPAT, ZKSCAN1, ZMYND11, ZNF117, ZNF232, ZNF280D, ZNF32, ZNF438, ZNF468, ZNF627, ZNF793, ZNF91, ZNG1A, ZP3, ZXDC
